Source: Rummagene, which extracts columns of genes from supplementary tables. Genes are given as human symbols even where the study used another organism, and not in the table's order.

Genes (5): APOE BIN1 CLU CR1 PICALM
Column: fnint-14-571683.nxml--Gene
Caption: as 1, and homozygous wildtype was considered non-carriers with no risk (scored as 0; **Table 1**)  The number of individuals carrying each genotype and each risk category at each of the loci analyzedAPOEBIN1CLUCR1PICALM

Paper: PMC7669615
